Paper: PMC12373858
Source: Rummagene, which extracts columns of genes from supplementary tables. Genes are given as human symbols even where the study used another organism, and not in the table's order.

Column: 44319_2025_521_MOESM2_ESM.xlsx-Table_EV2-Unnamed_1
Genes (52): AKT2 ARRB1 ARRB2 BRAF CASP3 CD14 CDC25B CDC42 CSF1 DAXX FAS FGFR1 FGFR3 FLNA FLNB GADD45A HSPA8 KRAS MAP2K3 MAP3K13 MAP3K6 MAPK13 MAPK14 MAPK3 MAPKAPK2 MAX MEF2C MKNK1 MYD88 NFKB1 NFKB2 NR4A1 PDGFA PGF PPP3CA PPP5C PRKACB RAC1 RAC2 RAP1A RAP1B RAPGEF2 RPS6KA1 RPS6KA4 SOS1 STK4 TAOK1 TGFB1 TNFRSF1A TP53 VEGFA VEGFB

Column: 44319_2025_521_MOESM3_ESM.xlsx-Table_EV3-Unnamed_1
Genes (43): AKT2 CCND3 CDK4 COL1A2 COL6A1 CSF1 EIF4E2 FGFR1 FGFR3 GNB2 GSK3B HSP90AA1 HSP90AB1 HSP90B1 IFNAR1 IFNAR2 IL2RG KRAS LAMA4 LAMA5 MAPK3 MCL1 NFKB1 NR4A1 PCK2 PDGFA PGF PIK3CB PKN1 PPP2R1A PPP2R5C RAC1 RPS6 SGK1 SOS1 SPP1 THBS3 TNC TP53 VEGFA VEGFB YWHAE YWHAH

Column: 44319_2025_521_MOESM9_ESM.xlsx-Dataset_EV2-Dataset_EV2_Identification_of_RBPs_binding_sites_of_AKT2
Genes (17): CDC40 EFTUD2 EIF4A3 HNRNPA1 HNRNPC HNRNPK HNRNPM NCBP2 PRPF8 RBM22 SF3A3 SF3B1 SF3B4 SRSF1 SRSF9 U2AF1 U2AF2
